Gene lists read by software from the paper's tables and supplementary files (Rummagene). Names were converted to human gene symbols, whatever the organism studied; row order is not kept.

Genes (632): AACS, AARSD1, AASDHPPT, ABCC10, ACAP2, ACTR10, ACVR1B, ADAM15, ADAM17, AHCYL1, AKR1C3, ALKBH5, ALKBH8, ALS2, AMOT, AMOTL1, ANAPC5, ANKH, ANKIB1, ANKRD11, ANKS1A, ANKS3, APAF1, APCDD1L, APOC2, APOM, ARHGAP26, ARHGAP31, ARHGAP32, ARHGEF10, ARHGEF18, ARID3A, ARID5B, ARL2BP, ARMCX1, ARNT, AS3MT, ASB1, ATG5, ATP10D, ATP13A3, ATXN10, B9D1, BAIAP2, BBS5, BBS7, BBX, BCAR3, BCAS3, BEX3, BGN, BICD1, BICD2, BIN3, BIRC2, BLOC1S3, BLOC1S4, BLOC1S6, BNC2, BNIP3L, BPGM, BRIP1, BRWD1, C12orf57, C1R, C5orf22, C6orf132, C9orf85, CAMKK2, CAPN7, CASP3, CASP4, CATSPERG, CBY1, CCDC174, CCDC7, CCDC91, CCDC92, CCHCR1, CCP110, CDC23, CDC50A, CDCA2, CDCA8, CDIN1, CDK10, CDK16, CDK2, CDK6, CDKL5, CDKN1B, CDR2, CEP250, CEP290, CEP55, CEP89, CEP97, CETN2, CFAP36, CGGBP1, CHD6, CHUK, CHURC1, CIAO3, CIP2A, CIRSR, CIZ1, CLMB, CNTROB, COMMD1, COPS6, COQ7, CPT1C, CRBN, CRIPT, CRISPLD2, CRYAB, CRYL1, CSNK1A1, CSNK1E, CTR9, CTU1, CUL7, CXXC1, CYB5R4, CYP51A1, DCBLD2, DCTN3, DCTN4, DCTN5, DCTN6, DDX54, DENND1A, DENND3, DENND5A, DES, DESI1, DHFR, DIAPH3, DIMT1, DIRAS1, DIXDC1, DLG3, DLGAP4, DMWD, DNAAF5, DNAH6, DNAJC11, DNMBP, DPCD, DPH6, DPP8, DPYD, DPYSL4, DRAP1, DTNBP1, DTX2, DTX3L, DVL3, DYNC2H1, DYNLT2B, E2F4, E2F6, ECPAS, EEF1AKMT2, ELF1, ELP2, ELP3, ENOX1, ENTPD7, EPB41L5, EPG5, EPHB2, EPM2AIP1, ERC1, ERCC6L, ERCC8, ERGIC3, EVC2, EXOC6B, EXOC7, FADD, FAM133B, FANCB, FANCI, FBXL12, FBXL17, FBXL3, FBXO38, FBXO42, FBXO9, FBXW8, FGD1, FGF2, FIBP, FIZ1, FOSL1, FOXO3, FRA10AC1, FRMD8, FUNDC1, GALK2, GAPVD1, GARRE1, GINS2, GINS4, GIPC1, GLI3, GLYR1, GOLGA7, GOLGB1, GPSM1, GTPBP2, HAUS4, HBA1, HCFC2, HDAC6, HEATR5A, HECTD1, HECTD4, HEG1, HGS, HIF1AN, HIKESHI, HLA-A, HLTF, HMCN1, HMGN2, HPS3, HPS5, HPS6, HSBP1, HSPA1L, HSPB1, HUS1, HYI, IFT25, IFT54, IFT74, IGBP1, IGSF8, IKBKB, IKBKG, IL13RA1, INCENP, INO80C, IQSEC2, IRF3, IRS2, ITFG2, ITGA10, ITPK1, ITPKC, ITPRIP, JAK2, JMY, JUND, KAT8, KCTD21, KCTD9, KIAA1217, KIDINS220, KIF13A, KIF1B, KIZ, KLHL36, KMT2A, KNL1, KNSTRN, KPNA1, KPNA5, KPNA6, KRIT1, LAMB2, LARP6, LDLRAP1, LIN54, LIN7A, LIN7C, LLGL1, LONRF3, LRRC14, LRRC8E, LZTR1, LZTS1, MAF1, MAP1LC3B, MAP2K3, MAP3K7, MAP9, MARF1, MARK3, MAZ, MBD1, MBIP, MCC, MEA1, MEN1, METTL2A, METTL5, MFAP4, MFN2, MIB1, MIB2, MICAL3, MIEF1, MITF, MLXIP, MOCS3, MORC3, MPP1, MPP2, MSRA, MTCH1, MTERF1, MTHFS, MTMR10, MTMR14, MTMR9, MTR, MVB12A, MXD1, MXRA8, MYD88, N4BP2, NAA30, NAGPA, NAP1L5, NAPEPLD, NAV1, NCAPD2, NCOA7, NDEL1, NFATC4, NFKB2, NFKBIE, NFYA, NKAPD1, NLRP1, NMI, NOAZFP, NOL10, NOMO1, NR2C1, NRBF2, NRBP1, NRBP2, NUB1, NUDT15, NUDT16, NUDT2, NUDT4, NUP43, NUS1, OBSL1, ODF2, OFD1, OGA, OLFM2, OSBPL1A, OSMR, PANK2, PARP14, PARP4, PARP9, PBX2, PDCL, PDE4DIP, PDE6D, PDE8B, PDZD11, PELI2, PEX1, PEX12, PEX6, PFN2, PHAF1, PHKA1, PHKG2, PIK3R1, PIK3R2, PIK3R3, PKN2, PLAUR, PLEKHA1, PLEKHA2, PLEKHJ1, PLSCR1, PMVK, POLH, POLI, POMT1, POMT2, POP4, PPAT, PPP1R35, PPP3R1, PREPL, PRIM2, PRKAB1, PRKCG, PRKRIP1, PRR14, PRUNE1, PSMA5, PSMB10, PSMB9, PSMD10, PSME1, PSME2, PTEN, PTER, PXDC1, R3HCC1, RABAC1, RABEPK, RABGAP1L, RABL2B, RAPGEF2, RASAL2, REV3L, RFX2, RIC8A, RICTOR, RIN1, RIPK1, RIPK2, RIPK3, RIPOR1, RNASEH2A, RNASEL, RNF123, RNF167, RNF31, RPAP2, RPE, RPGR, RPL37, RRM1, RRM2, RRM2B, RSBN1, RTKN, RUNX1, SAMD5, SASH1, SAV1, SCAF11, SDCBP, SENP2, SENP7, SERAC1, SERINC3, SERPINB2, SERPINE1, SEZ6L2, SH2B1, SH3BP5, SH3GLB1, SH3PXD2A, SHARPIN, SHISA5, SHPRH, SIAH1, SIAH2, SIMC1, SIPA1L3, SIX4, SIX5, SKIC2, SLC12A2, SLC26A6, SLC30A1, SLC38A2, SLC39A6, SLC7A1, SLFN11, SMAD1, SMAD4, SMAD5, SMAP2, SMC4, SNAPC4, SNAPC5, SNF8, SNX19, SNX33, SOCS5, SOD3, SOS2, SOX11, SP110, SPAG5, SPAG7, SPDL1, SPIN1, SPIRE1, SPOCK1, SRP14, STAM, STAT5A, STC2, STK38, STK38L, STX5, SUMO3, TAPBPL, TARS1, TASOR2, TBC1D2B, TBK1, TCAF1, TCEAL4, TCF12, TCF7L2, TCP11L2, TCTN1, TECPR2, TEDC1, TENT2, TFAP2A, TFDP1, TFE3, TGFBR1, TGFBR2, THBS3, TIMP3, TLR9, TMCO4, TMEM59L, TMEM98, TMEM9B, TNFAIP2, TNFAIP3, TNFRSF12A, TNIP1, TNIP2, TNRC18, TOM1, TPRA1, TRADD, TRAF6, TRAK1, TRAPPC1, TRAPPC2, TRIM32, TRIM38, TRIM41, TRIM46, TRIM47, TRIM5, TSC22D1, TSG101, TSLIG1, TSPAN14, TTC31, TTC33, TTC7A, TTC8, TTK, TTL, TUBGCP2, TULP3, TWIST2, TXNDC9, TYMS, UBAC1, UBAP1, UBE2H, UBE2Q2, UBE2R2, UBE3B, UBR4, UBXN2B, UBXN6, UHRF2, ULBP3, UPP1, USP15, USP37, USP38, USP4, USP9Y, VHL, VPS25, VPS28, VPS37A, VPS37B, VPS51, WDFY3, WDR20, WDR35, WDR41, WDR7, XIRP1, YEATS2, YIPF2, YIPF3, YY1, ZBED5, ZBTB21, ZBTB38, ZBTB4, ZC3HAV1, ZCCHC10, ZCCHC9, ZER1, ZFAND2B, ZFHX3, ZFHX4, ZFP64, ZFP91, ZFX, ZFYVE27, ZKSCAN1, ZMAT2, ZMIZ2, ZMYM1, ZNF106, ZNF143, ZNF235, ZNF335, ZNF384, ZNF511, ZNF592, ZNF597, ZNF629, ZNF654, ZNF655, ZNF668, ZNF740, ZNF768
Column: pnas.2001887117.sd01.xlsx-Dataset_S1C_K-means_clusters-Unnamed_7

Genes (987): A2M, AAMDC, ABCA1, ABCA2, ABCC4, ABCD1, ABHD14B, ABLIM1, ACOT2, ACP5, ACTR2, ACTR3, ACTR3B, ACY1, ADAMTS2, ADAMTSL4, ADARB1, ADCY9, ADH5, AFAP1, AGA, AHNAK, AK1, AK4, AK5, AKAP11, AKR7A2, AKT1, AKT1S1, AKT2, ALAD, ALDH1L2, ALDH7A1, ALDOA, ALDOC, ALPL, AMIGO2, AMPD2, AMPH, ANAPC2, ANK2, ANKRD13A, ANLN, ANPEP, ANTXR1, ANTXR2, ANXA1, ANXA2, ANXA6, AP3M2, AP3S1, APBA3, APEH, APLF, APOOL, ARAF, ARF6, ARFGAP3, ARHGAP17, ARHGAP24, ARHGAP29, ARHGDIA, ARHGEF10L, ARHGEF12, ARHGEF17, ARHGEF2, ARL3, ARL6IP5, ARPC1A, ARPC1B, ARPC2, ARPC3, ARPC4, ARPC5, ARPIN, ARPP19, ASAP3, ASL, ASPH, ASS1, ATG3, ATG7, ATM, ATP11C, ATP1B1, ATP2A2, ATP5MK, ATP8B3, AVEN, AXL, BACC1, BACE1, BAG2, BAK1, BBS9, BCAR1, BCAT1, BCL2L12, BCLAF3, BFAR, BROX, BSG, BST1, BTN2A1, BTN3A2, C11orf24, C18orf32, C1S, C2CD5, C5orf24, CA5B, CAB39, CACNA2D1, CALHM2, CALM1, CALU, CAMK1, CAMK2D, CAP1, CAPG, CAPN1, CAPN2, CAPN5, CAPNS1, CARHSP1, CARM1, CARNMT1, CARS2, CAT, CAV2, CAVIN1, CAVIN2, CAVIN3, CBL, CBLB, CBS, CBX5, CCBE1, CCDC102A, CCDC124, CCDC50, CCDC8, CCDC88A, CCN1, CCN2, CCNB2, CCNY, CCNYL1, CD109, CD276, CD44, CD46, CD9, CDA, CDC37, CDC37L1, CDC42, CDC42BPA, CDC42BPB, CDC42EP4, CDC42SE2, CDH2, CDKN2C, CDR2L, CEBPD, CENPA, CENPI, CENPN, CEP135, CEP44, CES1, CFL1, CFL2, CHCHD6, CHMP2A, CHMP3, CHPF, CHST12, CHST3, CHTF8, CISD3, CIT, CKAP4, CLEC3B, CLIC1, CLIP4, CMBL, CMTM3, CNOT12, CNPY4, CNRIP1, COL10A1, COL15A1, COL6A2, COL6A3, COL7A1, CORO1B, CORO1C, COX20, CPPED1, CPXM2, CSTB, CTBS, CTIF, CTNNA1, CTNNB1, CTNND1, CTPS1, CTSB, CTSK, CTSO, CTSZ, CUL4B, CYB5R2, CYB5R3, CYBRD1, CYP20A1, CYTH1, CYTH3, CZIB, DAB2IP, DAG1, DAP, DAXX, DBI, DBN1, DBNL, DCAF6, DCHS1, DCTD, DCUN1D3, DDAH2, DDHD1, DDR2, DENR, DGKA, DHCR24, DHRS1, DHRS3, DIAPH2, DIPK1A, DMAC2L, DMD, DMXL1, DNAH14, DNAH7, DNAJC21, DNAJC25, DNASE1L1, DOCK1, DOCK10, DOCK11, DOCK5, DPY19L4, DRAM2, DST, DTD1, DTWD1, DUT, DYSF, ECHDC3, EEA1, EFHD2, EFR3A, EFS, EGFR, EHBP1, EHBP1L1, EHD1, EHD3, EIF2AK4, EIF4EBP2, EML2, EML3, ENAH, ENG, ENO1, ENO3, ENPEP, ENPP1, ENPP2, ENSA, EPB41L2, EPHB3, EPHB4, EPPK1, EPS8L2, ERAP2, ERBB2, ERCC6, ETHE1, ETV6, EVA1B, EXT1, EXTL3, FADS2, FADS3, FAH, FAM107B, FAM120C, FAM13A, FAM177A1, FAP, FARP2, FAT1, FCHSD2, FERMT1, FGD4, FGFR1, FGGY, FHIP2A, FHIP2B, FHL3, FIS1, FITM2, FKBP10, FKBP1A, FKBP7, FKBP9, FLII, FLNB, FLNC, FLOT1, FLT1, FLYWCH2, FMOD, FN3KRP, FNDC3B, FOXK1, FTH1, FZD6, G6PD, GAB1, GALNT11, GALNT5, GALNT6, GAMT, GAPDH, GBE1, GBF1, GBP1, GBP2, GDI1, GGT7, GLI2, GLIPR2, GLRX, GLS, GLT8D2, GLTP, GMPR2, GNAI2, GNAO1, GNB1, GNB2, GNB4, GNG12, GNG5, GNPNAT1, GOLGA3, GOLIM4, GOLM1, GOLM2, GOPC, GPNMB, GPR107, GPX1, GRAMD2B, GRK2, GRK5, GRK6, GSDME, GSN, GSTM2, GTSE1, GUK1, GYS1, H1-4, H2AC18, H2AX, H2BC18, H3C1, H4C1, H6PD, HDAC4, HDLBP, HEBP2, HERC4, HLA-A, HMBS, HMGA2, HMGB2, HOXA10, HP1BP3, HRAS, HSD17B11, HSPA2, HSPB7, HTRA1, HYCC1, IAH1, ICAM5, IDUA, IFI35, IFT122, IFT172, IFT20, IFT81, IGF1R, IGFBP3, IGFBP5, IKBIP, IL18, IL1R1, IMPA1, IMPACT, IMPDH1, IMPDH2, INF2, INPP4A, INPP4B, IQGAP1, IRAK4, IRS1, ISCA2, ITCH, ITGA2, ITGAV, ITGB3, ITGB5, ITIH2, ITIH4, ITPRID2, ITSN1, JAM3, JDP2, KANK1, KANK2, KCNMA1, KCTD18, KIF1C, KIF23, KIF26B, KIF2C, KIF4A, KIF5B, KIRREL1, KLC1, KLC4, KLHL29, KLHL42, KLHL5, KMT2E, L3HYPDH, LDB3, LGALS1, LGALS3, LHPP, LIMD1, LIMK2, LIPA, LMBRD1, LMF1, LMNA, LMNB2, LPCAT4, LPGAT1, LRP11, LRRC8D, LSS, LTBP3, LYSMD2, LZIC, LZTFL1, MAD2L1, MAGI3, MAN2C1, MAP1A, MAP3K2, MAP3K5, MAP4, MAP4K3, MAP4K4, MAP4K5, MAP7D1, MAPK14, MAPK7, MAPKBP1, MAX, MBNL1, MBNL2, MCAM, MCEE, MCTS1, MCU, MDP1, MEAK7, MEGF8, MEIS1, MET, METTL26, MGARP, MGAT1, MGLL, MGMT, MGST2, MICALL1, MID1, MIF, MIF4GD, MIMS2, MINDY2, MINK1, MMP14, MNT, MOB3A, MPG, MPRIP, MPZL1, MSANTD3, MSL1, MSN, MSRB2, MSRB3, MT1F, MTCL1, MTMR1, MTMR2, MTPN, MTSS2, MUCL1, MVP, MXRA7, MYADM, MYH10, MYL12B, MYL6, MYL6B, MYO1B, MYO1C, MYO1E, MYO9A, MYOF, NAA35, NAT14, NCALD, NCAPG, NCAPH, NDC1, NDE1, NDST1, NDUFV3, NEFH, NEFM, NEK1, NEK6, NEK9, NEMF, NES, NFIC, NFIX, NFYB, NHSL3, NIBAN1, NIBAN2, NIPAL2, NME1, NOL3, NOTCH1, NPEPL1, NQO1, NRAS, NRM, NT5C, NT5E, NUCB1, NUCKS1, NUDCD2, NUDT3, NUMA1, NUMBL, NUTF2, OGFOD3, OGFRL1, OSBPL3, OSBPL5, OTULINL, OXSR1, P3H2, P3H3, P4HA1, PABIR2, PACSIN2, PAGE1, PAICS, PALM2AKAP2, PANX1, PARD3B, PAWR, PAXX, PBK, PBX1, PCDHGA10, PCYT2, PDIA5, PDLIM1, PDLIM4, PEA15, PEAK1, PEX11B, PFKL, PFKP, PFN1, PFN2, PGAM1, PGK1, PGM1, PGM5, PHETA2, PHF1, PHKA2, PHKB, PHYKPL, PIEZO1, PIM2, PIP5K1C, PKIG, PKM, PKN1, PLCB3, PLD2, PLEC, PLEKHG2, PLEKHG4B, PLEKHO1, PLIN3, PLOD2, PLSCR3, PLXNA3, PMM1, POGLUT3, POMK, POSTN, POTEF, PPFIBP1, PPIA, PPIC, PPIP5K1, PPIP5K2, PPME1, PPP1CB, PPP1R12A, PPP1R12C, PPP1R14B, PPP1R18, PPP1R9A, PPP2R5A, PPP2R5B, PPP3CA, PPP3CB, PPP4R1, PRDX6, PRELP, PRKAB2, PRKACB, PRKAR1B, PRKCA, PRKCE, PRKG1, PRNP, PRPH, PRRX2, PRSS23, PRUNE2, PRXL2C, PSAT1, PSD3, PSEN1, PTGIS, PTGR2, PTGR3, PTGS1, PTK2B, PTMS, PTP4A2, PTPDC1, PTPN11, PTPN12, PTPRD, PTPRF, PTPRG, PTPRJ, PTPRS, PTX3, PXK, PXN, PYCR3, PYGB, PYGL, PZP, QKI, QPRT, RAB11FIP2, RAB23, RAB30, RAB43, RABGAP1, RABL6, RAC1, RAI14, RAP1B, RAP1GDS1, RASA1, RASA3, RASSF2, RBBP9, RBCK1, RBFA, RBM3, RBPMS, RCOR2, RELL1, REXO2, RFLNB, RGP1, RHOA, RHOC, RIC1, RILPL1, RILPL2, RIN3, RNF11, RNF13, RNH1, ROBO2, ROCK1, ROCK2, ROR2, RP2, RPGRIP1L, RPS6KA4, RPS6KB1, RPS6KB2, RRAS2, RRBP1, RSPRY1, RSU1, RUSF1, S100A10, S100A11, S100A16, S100A4, S100A6, SACS, SAMHD1, SARM1, SBF1, SCAMP1, SCARA3, SCARF2, SCLT1, SCRIB, SCRN1, SDF4, SEC14L2, SEC24D, SELENBP1, SELENOM, SELENON, SELENOO, SEPHS2, SEPTIN10, SEPTIN8, SEPTIN9, SERPINB1, SERPINB6, SERPINB7, SERPINB8, SERPINC1, SERPINF2, SERPING1, SERPINH1, SETD5, SETD7, SETX, SGTB, SH3BGRL3, SH3BP2, SH3GL2, SH3GLB2, SH3PXD2B, SH3RF1, SHC1, SHCBP1, SHROOM1, SIAE, SIPA1, SIRT3, SKA1, SKIC3, SKIC8, SLC12A6, SLC16A1, SLC16A3, SLC1A4, SLC1A5, SLC20A2, SLC25A16, SLC25A46, SLC30A4, SLC39A10, SLC44A2, SLC67A1, SLC7A11, SLC7A5, SLC9D1, SLFN5, SMAD3, SMPDL3A, SMS, SMURF2, SNAP23, SNTB1, SNTB2, SNUPN, SNX17, SNX7, SORBS3, SORT1, SOWAHC, SPATA20, SPATS2L, SPECC1L, SPRED1, SPTAN1, SPTBN1, SPTBN4, SRA1, SRM, SRPX, SRR, SSH3, ST3GAL4, STAM2, STAT6, STEAP3, STK10, STK39, STMN1, STOM, STON1, STS, STX10, STX12, STX2, STXBP5, SULT1A3, SUMF1, SUMF2, SUN2, SUSD5, SWAP70, SYDE1, SYNE1, SYTL2, SZRD1, TAGLN3, TARS3, TAX1BP3, TBC1D10A, TBC1D20, TBCB, TBL2, TBX5, TCAF2, TCEA3, TCF7L1, TCP11L1, TEAD3, TEP1, TES, TGFB2, TGFBI, TGOLN2, THG1L, THUMPD3, TJP1, TKFC, TLE5, TLN1, TLN2, TM7SF3, TMEM109, TMEM168, TMEM181, TMEM43, TMEM94, TMOD2, TMOD3, TMT1A, TNC, TNS3, TOM1L2, TOR4A, TP53I11, TPD52L2, TPM3, TPMT, TRAF1, TRAM2, TRIM14, TRIM16, TRIM22, TRIOBP, TRIP13, TRPC4, TRPM4, TSC22D4, TSPAN2, TSPO, TUBA1B, TUBA1C, TUBB, TUBB1, TUBB3, TUT7, TWSG1, TXNDC17, TXNRD1, TYRO3, UBA5, UBA7, UBASH3B, UBE2C, UBE2V1, UBP1, UBTD2, UGDH, UGP2, UNC80, UNK, URI1, UROS, USP13, VAMP7, VANGL1, VASP, VAT1L, VEZF1, VIM, VKORC1, VTA1, VTI1B, VWA5A, WDFY2, WDR1, WDR19, WDR62, WIPF1, WIPI1, WIPI2, XPC, XPNPEP1, YAP1, YKT6, YWHAH, YWHAZ, ZBED1, ZBTB24, ZC2HC1A, ZC3H7B, ZC3HAV1, ZC3HAV1L, ZEB2, ZFP36L2, ZFYVE21, ZHX1, ZHX3, ZMAT3, ZMYND11, ZNF174, ZNF32, ZNF414, ZNF512B, ZNF532, ZNF66, ZZZ3
Column: pnas.2001887117.sd01.xlsx-Dataset_S1C_K-means_clusters-Unnamed_9

Genes (1087): AAAS, ABCB8, ABCF3, ABHD13, ABITRAM, ABTB1, ABTB2, ACBD6, ACSL4, ACTR6, ACTR8, ADCK1, ADCY6, ADPRH, ADRM1, AEBP1, AHCTF1, AHSA1, AIFM2, AK6, AKAP17A, AKAP8L, AKR1C1, AMPD3, ANAPC7, ANKHD1, ANKRA2, ANKRD13C, ANKRD17, ANKZF1, ANP32E, AP4E1, AP5S1, APC, APOH, APOL2, AQR, AREL1, ARFIP1, ARFIP2, ARHGAP23, ARHGEF28, ARID3B, ARID4A, ARL13B, ARL8B, ARRB2, ATAD2, ATF2, ATG16L1, ATG2B, ATG4B, ATP6AP1, ATP6V0D1, ATP6V1D, ATP6V1E1, ATP6V1F, ATP6V1H, ATR, ATXN1L, ATXN7, ATXN7L3B, AUP1, AURKAIP1, AURKB, AVIL, AVL9, B3GNT2, BAG5, BAG6, BANP, BAP1, BAZ1A, BAZ1B, BAZ2A, BCAS2, BCCIP, BCL9, BIRC6, BLTP2, BLTP3A, BMERB1, BNIP2, BOD1L1, BPTF, BRD1, BRD7, BRD8, BRD9, BRF1, BRPF1, BRPF3, BRWD3, BSDC1, BYSL, C11orf98, C1D, C3orf38, C5orf34, C7orf25, C8orf33, C9orf78, CACHD1, CACTIN, CACUL1, CALCOCO1, CASTOR2, CBLL1, CBX8, CC2D1A, CCDC12, CCDC86, CCNH, CCNK, CCNL1, CCNT1, CD274, CD2BP2, CDC25A, CDC34, CDC40, CDCA5, CDK11B, CDK12, CDK13, CDK5RAP2, CDK8, CDK9, CDKAL1, CEBPZ, CENPF, CENPQ, CENPU, CEP120, CEP192, CEP350, CEP43, CEP63, CEP76, CEP83, CEP85, CFDP1, CGRRF1, CHAC2, CHD2, CHD4, CHD8, CHD9, CHFR, CHML, CHMP2B, CHORDC1, CHP1, CISD2, CLCN3, CLINT1, CLK2, CLSPN, CMSS1, CMTR1, CMTR2, CNOT2, COA3, COA4, COA6, COG4, COG5, COG6, COMMD5, COMMD9, COQ5, COX10, COX7A2, COX7B, CPSF2, CREBBP, CSNK1D, CSNK1G3, CSNK2A1, CSNK2A2, CSNK2B, CSTF2T, CTDP1, CTSL, CWC22, CWF19L2, CXXC5, CYBA, CYC1, CYLD, DAAM1, DAGLB, DBR1, DCAF10, DCP1A, DCTPP1, DCUN1D4, DCXR, DDB1, DDI2, DDX10, DDX18, DDX27, DDX31, DDX41, DDX5, DDX52, DDX59, DDX60, DDX60L, DEF8, DEGS1, DENND4C, DGKH, DHX16, DHX32, DHX35, DHX36, DHX37, DHX38, DHX40, DIP2B, DMAC2, DNAJA2, DNAJB12, DNAJB14, DNAJC16, DNAJC3, DNAJC30, DNAJC6, DNAJC7, DNMT1, DNTTIP1, DOCK4, DOHH, DPF2, DPH3, DPY30, DSN1, DUSP11, EBNA1BP2, ECM1, ECT2, EDC3, EDEM1, EED, EEPD1, EHMT2, EIF1AD, EIF1B, EIF3E, EIF4E2, EIF4ENIF1, ELK1, ELP1, ELP6, EMC3, EMC4, EMC7, EMG1, EMSY, ENDOG, ENY2, EP300, EP400, EPB41L3, EPC1, ERCC1, ERCC3, ERCC4, ESCO1, ESF1, EXOSC1, EXOSC10, EXOSC2, EXOSC4, EXOSC9, EZH1, EZH2, F10, F5, FAF2, FAM120B, FBH1, FBXL19, FBXO17, FBXO22, FBXO30, FBXO45, FBXW11, FCF1, FDFT1, FGFR1OP2, FICD, FLAD1, FLCN, FMNL2, FNBP4, FOSL2, FOXP4, FOXRED1, FPGS, FRS2, FSAF1, FSD1, FTSJ1, FTSJ3, FXR1, FYN, FYTTD1, GABARAP, GABPA, GAK, GAN, GATAD2A, GATAD2B, GBP4, GCLM, GDAP2, GEMIN2, GLRX2, GMEB2, GNAI3, GNB1L, GNL3, GOT1, GPATCH4, GPATCH8, GPKOW, GPN1, GPRC5A, GPRIN1, GPSM2, GRN, GTF2A1, GTF2A2, GTF2E2, GTF2F1, GTF2F2, GTF2H1, GTF2H2C, GTF2H3, GTF3C2, GTF3C4, GTF3C5, GYG1, HACL1, HAT1, HAUS8, HAX1, HEATR1, HECTD3, HECTD4, HELLS, HERC2, HGH1, HMG20A, HMGXB4, HOOK2, HPF1, HS3ST4, HSF1, HSP90AA1, HSP90AB1, HSPA13, HSPA4, HSPA8, HUWE1, IBTK, ICE2, IDH3B, IDI1, IGF2R, IK, IL1RAP, IMP3, IMP4, ING1, ING2, ING4, INO80, INTS12, INTS2, INTS4, INTS6, INTS8, INTS9, IPO4, IPO8, IRF2BP1, ISG20L2, ISY1, ISYNA1, ITPA, ITPKB, ITPRIPL2, KANSL3, KAT6B, KATNAL1, KATNB1, KBTBD2, KCTD6, KDM1A, KDM1B, KDM4B, KDM5C, KDM6A, KHDC4, KIAA1191, KIF11, KIF13B, KIF16B, KIFAP3, KIN, KLHL26, KLHL7, KLHL9, KMT2B, KMT2C, KMT2D, KNOP1, KPNA2, KRR1, KTI12, KXD1, L3MBTL3, LARP4, LARP4B, LCORL, LENG8, LGALSL, LIG1, LIG4, LPIN1, LPIN2, LRRC8C, LRWD1, LSG1, LUC7L, MADD, MAP3K4, MAPK8IP3, MAPRE2, MARCHF5, MATN2, MCM3AP, MCM7, MEAF6, MED1, MED12, MED13, MED15, MED16, MED21, MED24, MED25, MED28, MED29, MED30, MED4, MED7, MED8, MEF2A, METTL15, METTL18, METTL3, MEX3C, MEX3D, MFAP1, MGA, MGRN1, MIGA1, MINDY3, MIS12, MIX23, MKNK1, MLLT11, MNAT1, MON1B, MORC2, MPDZ, MPHOSPH10, MPHOSPH6, MPHOSPH8, MRNIP, MRPS12, MRTFA, MRTO4, MSANTD2, MSH6, MTA3, MTCL2, MTG1, MTHFD2, MTM1, MTREX, MTRF1, MTRF1L, MTX3, MYNN, MYO19, MYPOP, N4BP1, N4BP2L2, NAA40, NAB1, NAB2, NAF1, NAMPT, NAV2, NCAPD3, NCAPH2, NCKAP5L, NCOA2, NCOA3, NCSTN, NDUFA11, NDUFB4, NDUFC2, NDUFS7, NECAP1, NEIL2, NELFE, NFAT5, NFATC1, NFKBIB, NGLY1, NIFK, NINJ1, NIP7, NKAP, NKRF, NOB1, NOC2L, NOC4L, NOL11, NOL6, NOLC1, NOM1, NOMO2, NOP14, NOP16, NOP9, NOS1AP, NPC1, NPDC1, NPRL3, NPTXR, NR2F6, NR3C1, NRDE2, NSD1, NSMCE4A, NSRP1, NSUN2, NSUN5, NT5C3A, NTF3, NUBP2, NUDT16L1, NUDT9, NUP188, NUP42, NUP88, NVL, NXF1, NYNRIN, OGFOD1, ORC5, OSBP2, OSTM1, OTUD3, OTUD7B, PAAF1, PABIR1, PAFAH2, PAK1IP1, PALS1, PAMR1, PAN3, PARP2, PATJ, PBRM1, PCF11, PCM1, PCYT1A, PDCD11, PELO, PES1, PEX16, PEX19, PEX5, PFKFB4, PHACTR4, PHAX, PHC2, PHC3, PHF10, PHF14, PHF20L1, PHF23, PHF3, PHF6, PHF8, PIAS4, PIBF1, PIGO, PIH1D1, PIK3C3, PIK3R4, PIKFYVE, PIP4P1, PITPNC1, PLA2G4A, PLAA, PLD3, PLEKHM2, PLG, PMS1, PNO1, POLA1, POLE, POLE3, POLE4, POLR1A, POLR1C, POLR2B, POLR2D, POLR2E, POLR2F, POLR3A, POLR3B, POLR3C, POLR3E, POLR3G, POLR3GL, POM121, POM121C, POMGNT2, POP7, PPAN, PPID, PPIE, PPIL2, PPM1G, PPP1R10, PPP1R13B, PPP2R1B, PPP2R2A, PPP2R2D, PPP4C, PPP4R2, PPP6R1, PPP6R3, PQBP1, PRC1, PRDM2, PRIM1, PRKCI, PRKD2, PRMT3, PRMT6, PRMT7, PROSER1, PRPF40A, PRPF40B, PSAP, PSMA1, PSMA2, PSMA3, PSMA4, PSMA6, PSMA7, PSMB2, PSMB3, PSMB5, PSMC1, PSMC2, PSMC3, PSMC4, PSMC5, PSMC6, PSMD1, PSMD11, PSMD12, PSMD13, PSMD14, PSMD2, PSMD3, PSMD4, PSMD6, PSMD7, PSME4, PSMF1, PTGES3, PTS, PUF60, PUM1, PUM2, PWWP2A, QRICH1, QTRT1, QTRT2, R3HCC1L, RAB20, RAB33A, RAB3IL1, RAC3, RAD21, RAD54L2, RAE1, RAI1, RAMAC, RANBP10, RANBP3, RASA4, RASSF1, RASSF8, RB1CC1, RBBP5, RBBP6, RBL1, RBM19, RBM22, RBM26, RBM27, RBM28, RBM33, RBM34, RBM38, RBM5, RBM7, RBMX2, RC3H1, RCBTB1, RCBTB2, RCHY1, RCL1, RCOR1, RECQL5, REEP4, RERE, REXO1, REXO4, RFC1, RFC2, RFK, RIF1, RMND5A, RMND5B, RMP64, RNASEH1, RNF114, RNF121, RNF126, RNF20, RNF25, RNF40, RNF41, RNGTT, RNMT, RNPC3, RPAP3, RPIA, RPL7L1, RPP14, RPP30, RPP38, RPRD1B, RPRD2, RPS19BP1, RPS27A, RPS6KC1, RPUSD2, RRAGB, RRP1, RRP12, RRP15, RRP7A, RRP8, RSF1, RSRC1, RSRC2, RTF1, RYBP, SAAL1, SALL1, SAMD1, SAMD8, SAP130, SAP18, SAP30, SAP30BP, SART1, SCAF1, SCAF4, SCYL2, SDAD1, SECISBP2L, SENP1, SENP5, SENP6, SERPINE2, SETD2, SETD6, SETDB1, SF3B5, SGPP1, SHB, SHMT1, SIK3, SIKE1, SIN3B, SIRT2, SIX1, SKP1, SLAIN2, SLC25A36, SLC2A14, SLC35G2, SLC39A11, SLC39A14, SLC4A2, SMARCA1, SMARCA2, SMARCA4, SMARCA5, SMARCAD1, SMARCB1, SMARCC1, SMARCD1, SMARCE1, SMC1A, SMC5, SMC6, SMG1, SMG6, SMG7, SMG8, SMG9, SMN1, SMNDC1, SMU1, SNRNP200, SNRPA1, SNRPB2, SNTA1, SNW1, SOD2, SON, SPAST, SPEN, SPG11, SPINDOC, SPOUT1, SRCAP, SRRM1, SRSF9, SSBP3, STAG2, STARD7, STARD9, STIP1, STK3, STRIP2, STX6, STXBP4, SUDS3, SUFU, SUGP1, SUMO1, SUN1, SURF6, SUZ12, SV2A, SYMPK, SYNGR3, SYNJ1, SYNRG, SYTL4, TACC1, TADA3, TAF12, TAF2, TAF4, TAF5, TAF6, TAF6L, TANC1, TANGO6, TATDN3, TBC1D15, TBC1D22B, TBL3, TBP, TCF20, TCF25, TCF3, TCOF1, TCTN3, TDRD7, TENT4B, TERF2, TEX10, TEX30, TFCP2, TFRC, TGFBR3, THAP12, THOC2, THOC7, TIMM10B, TIMM17B, TINF2, TJP2, TLK1, TLK2, TMCO1, TMEM131, TMEM185B, TMEM201, TMEM259, TMEM63B, TMEM68, TMEM70, TMUB2, TNK2, TNPO3, TNRC6B, TOP1, TOP3B, TOPBP1, TOX4, TP53BP2, TP53RK, TPRG1L, TPRKB, TRAPPC13, TRAPPC2L, TRAPPC3, TRAPPC4, TRAPPC5, TRIM13, TRIM21, TRIM24, TRIM27, TRIM33, TRIM39, TRIM4, TRIT1, TRMT1, TRMT112, TRMT1L, TRMT6, TRMT61A, TRNAU1AP, TRPS1, TSC1, TSC2, TSPYL5, TSR1, TTC1, TTC17, TTC19, TTF1, TTI1, TUBE1, TUT4, TVP23B, TWNK, TXNL1, TYK2, U2SURP, UBE2A, UBE2E1, UBE2J2, UBE2W, UBE3A, UBL5, UBL7, UBN1, UBN2, UBQLN1, UBQLN2, UBQLN4, UBR1, UBR2, UBR5, UBXN1, UBXN8, UCK2, UEVLD, UFD1, UGCG, UHRF1, UIMC1, UMPS, UNC119, UNC13C, UNC45A, UPF1, UPRT, UQCC4, URB1, URGCP, USP1, USP20, USP28, USP33, USP36, UTP14A, UTP15, UTP18, UTP20, UTP25, UTP4, UTP6, UVSSA, VCP, VCPIP1, VIRMA, VMA12, VPS11, VPS13A, VPS13B, VPS13D, VPS33A, VPS52, VPS53, WAC, WAPL, WBP4, WDR12, WDR18, WDR25, WDR26, WDR3, WDR33, WDR36, WDR43, WDR46, WDR6, WDR74, WDR75, WDR81, WDSUB1, WIZ, WLS, WRAP73, WRN, WTAP, WWOX, XAB2, YAE1, YIPF6, YJU2, YME1L1, YTHDC1, YTHDF1, ZBED4, ZBTB10, ZBTB35, ZBTB7A, ZC3H11A, ZC3H12C, ZC3H13, ZC3H18, ZC3HC1, ZCCHC4, ZCCHC7, ZDBF2, ZFYVE1, ZGPAT, ZKSCAN4, ZNF280C, ZNF280D, ZNF451, ZNF516, ZNF518B, ZNF574, ZNF579, ZNF687, ZNF800, ZNHIT2, ZNHIT6, ZSWIM8, ZYG11B
Column: pnas.2001887117.sd01.xlsx-Dataset_S1C_K-means_clusters-Unnamed_11

Genes (557): ABAT, ABCC5, ABCD4, ABHD6, ACSL1, ACSL5, ADGRG1, ADM, AFAP1L2, AFDN, AFF1, AFTPH, AGPAT4, AKAP1, ALDH5A1, ANKRD16, ANXA3, AP1AR, AP1S1, APOE, ARFGEF3, ARID2, ARK2N, ARL10, ARV1, ATAD2B, ATAD3B, ATF7, ATG9A, ATL2, ATP6V0A2, AUH, AURKA, AUTS2, B4GALNT1, BAIAP2L1, BARD1, BCDIN3D, BCL7A, BCL7B, BCORL1, BDH1, BMP2K, BRSK1, BST2, C12orf43, C1QBP, C1orf52, C2CD2L, C2orf69, CA13, CACYBP, CADM4, CAPRIN2, CBX2, CCDC110, CCDC117, CCDC134, CCDC171, CCL20, CCNL2, CCNT2, CD2AP, CD55, CDCP1, CDK2AP2, CDK5RAP1, CDK7, CDYL2, CEP131, CGAS, CGN, CGNL1, CHCHD2, CHCHD4, CHD1, CHTF18, CIAPIN1, CKAP2, CKB, CLOCK, CLPTM1, CLUH, CMC2, CMPK2, CNNM2, CNNM3, CNNM4, CNOT6L, CNTRL, COA7, COIL, COQ3, COQ6, COQ8A, COX16, COX7A2L, COXFA4L3, CPEB2, CPEB4, CRLF1, CRTAC1, CSPP1, CWC27, CYGB, CYP27A1, D2HGDH, DAP3, DCP2, DDA1, DDX20, DDX21, DDX28, DDX39A, DDX3X, DDX3Y, DDX6, DGCR2, DGKE, DHX30, DNAJA3, DNAJB9, DNAJC15, DOCK6, DOCK9, DSG2, DTNB, DUS3L, EBAG9, ECSIT, EDEM2, EDRF1, EIF1AY, EIF2AK3, ELAC2, ELL, ELOVL4, EMC6, EMILIN2, ENO2, ENTPD6, ERG28, ERO1B, F11R, FAHD1, FAM169A, FAM234B, FAM241A, FAM241B, FAM8A1, FANCD2, FAR2, FASTKD1, FASTKD2, FASTKD3, FASTKD5, FBRS, FBXO2, FBXO33, FDX1, FKBP4, FLI1, FN3K, FYRD1, FZR1, GALNT7, GAS2L3, GATB, GATC, GBA2, GCA, GCFC2, GCNT4, GDPD1, GEMIN4, GEMIN5, GEMIN6, GEMIN8, GET1, GFM1, GFOD1, GGA3, GIGYF1, GINM1, GINS1, GKAP1, GLA, GLRX5, GM2A, GPAM, GPHRA, GPR108, GRAMD1A, GRAMD4, GRB2, GRPEL1, GRSF1, GSKIP, GTPBP10, GTPBP3, GXYLT1, HAGH, HCCS, HDIP1, HELZ2, HEXIM1, HID1, HIP1R, HIVEP1, HM13, HMGCR, HMGN5, HOMER2, HSPA4L, HSPA9, HSPD1, HSPE1, HTATIP2, HTATSF1, HTRA2, HVCN1, IFIT1, IFIT2, IFIT3, IFNAR1, IGHMBP2, IL1RN, INA, ISG15, ISOC1, JADE3, JAGN1, KIF21A, KIF22, KIFC3, KSR1, LGALS3BP, LIN9, LONP1, LONP2, LRBA, LRCH4, LRPAP1, LRPPRC, LSM14B, LYAR, LYRM2, M6PR, MAGEH1, MAN2A2, MAP4, MAPKAPK3, MARS2, MBD3, MBTPS2, MCAT, MDN1, ME2, MED23, METAP1D, METTL17, MFN1, MGAT5, MIA2, MLLT10, MLLT3, MMS22L, MOSPD1, MPDU1, MPLKIP, MPV17L2, MRGBP, MRM1, MRM2, MRM3, MRPL52, MRPS17, MRPS2, MTA2, MTARC1, MTERF3, MTF2, MTFP1, MTFR2, MTG2, MTNAP1, MX1, MX2, MYBBP1A, NASP, NBEA, NBEAL2, NBL1, NCAPG2, NCOA1, NDRG3, NDUFAF1, NDUFAF2, NDUFAF3, NDUFAF4, NDUFAF7, NDUFV3, NEU1, NFATC2IP, NGFR, NGRN, NHLRC3, NOA1, NOL4L, NOP2, NOVA1, NPC2, NT5DC1, NUP210, OAS2, OAS3, OASL, OCIAD2, OCLN, OGT, ORC1, ORC2, ORC3, ORC4, OSBP, OXA1L, OXNAD1, OXSM, PABPC1, PALM3, PAPOLG, PARD6B, PAXBP1, PAXIP1, PCDH1, PDCD2L, PDHX, PDK2, PDSS2, PET100, PEX14, PFKFB2, PHOSPHO1, PHTF2, PHYH, PI4K2A, PIAS2, PIK3C2A, PIP4K2C, PISD, PITPNM3, PLCXD1, PLS1, PNKP, PNMA3, PNP, PNPT1, POLG, POLR1B, POLR1F, POLR3F, POLRMT, POR, POT1, POU2F1, PPIF, PPL, PPM1L, PPP4R3A, PPT2, PREB, PRKAA2, PRORP, PRPF19, PRRG1, PRXL2A, PTCD1, PTGES, PTRH2, R3HDM1, RAB11FIP1, RAB29, RAB3A, RAB5IF, RAB6B, RAD9A, RALGAPA1, RALGAPB, RANBP6, RB1, RBBP4, RBM4, RCC1L, RDH10, REEP6, RETREG3, RGCC, RIGI, RIOX1, RNF113A, RNF2, RNF5, RP9, RPA2, RPAIN, RPP25, RPRD1A, RPS6KA1, RPUSD3, RPUSD4, RREB1, RTN3, RTN4IP1, RUNX2, RUNX3, RXYLT1, SACK1H, SAFB, SAFB2, SASS6, SAYSD1, SC5D, SCAI, SCAP, SCARB1, SCD5, SCML2, SCYL3, SEC11C, SEC23B, SEL1L, SEL1L3, SELENOK, SEMA4D, SEMA7A, SFMBT1, SFXN4, SGO2, SHANK2, SHTN1, SIRAL1, SIRT1, SLC25A13, SLC25A19, SLC25A25, SLC25A29, SLC25A4, SLC26A11, SLC27A4, SLC35F2, SLC38A1, SLC38A12, SLC4A1AP, SLC7A2, SLIRP, SLTM, SLX4, SMIM8, SNCA, SNX11, SPAG1, SPINT1, SPOCD1, SPR, SQLE, SREK1IP1, SRFBP1, SSBP1, ST6GAL1, STIM2, STK26, STK32B, STRBP, STX3, STXBP2, SUPT5H, SUPV3L1, TACC2, TACC3, TAF3, TDRKH, TEX15, TFB1M, TFB2M, TFPI2, THEM4, TIMM13, TIMM17A, TIMM21, TIMM23B, TIMM44, TIMM50, TIMM8B, TIMMDC1, TK1, TLR2, TMEM131L, TMEM184B, TMEM33, TMEM38B, TMEM41A, TNPO2, TNRC6A, TOE1, TOMM20, TOMM22, TOMM40, TOMM5, TOMM6, TOMM7, TOP3A, TOR1A, TOR1B, TRAP1, TRERF1, TRMT10C, TRMT61B, TRMU, TRUB2, TSFM, TSLIG2, TSPAN31, TTC13, TTC39B, TUBB2B, TUSC2, TUT1, TXLNG, TXNDC16, UBAP2, UBE2S, UBE2T, ULBP2, UNC13B, URB2, USF1, USP18, USP42, VRK3, WASF3, WFS1, XPO5, YARS2, YTHDF2, YTHDF3, ZBTB2, ZBTB7B, ZC3H12A, ZCCHC14, ZFC3H1, ZFYVE26, ZHX2, ZMYM2, ZNF48, ZNF609, ZNF639, ZNF830
Column: pnas.2001887117.sd01.xlsx-Dataset_S1C_K-means_clusters-Unnamed_13

Paper: PMC7414183 (part 2 of 3)
